Source: Rummagene, which extracts columns of genes from supplementary tables. Genes are given as human symbols even where the study used another organism, and not in the table's order.

Genes (10): EEA1, GAPDH, CD81, SMAD3, SMAD2, RAB27B, CD9, RAB27A, LAMP1, CD63
Column: JEV2-13-e70026-s008.docx-0-Antibody

Paper: PMC11669950
